Gene lists read by software from the paper's tables and supplementary files (Rummagene). Names were converted to human gene symbols, whatever the organism studied; row order is not kept.

Genes (19): APC, BCL2, CCND2, CDH1, CDKN2A, DPYS, EDNRB, ESR1, GSTP1, MAL, MCAM, NKX2-5, PDLIM4, PTGS2, RARB, RASSF1, SFN, SLIT2, THRB
Column: v1.xml-Table_2-Gene

Paper: PMC3191528
